Paper: PMC12094978
Gene lists read by software from the paper's tables and supplementary files (Rummagene). Names were converted to human gene symbols, whatever the organism studied; row order is not kept.

Column: Table1.xlsx-Supplementary_Table_S5-Supplementary_Table_S5_The_annotation_in_FUMA_bassed_on_the_result_of_MAGMA; Table1.xlsx-Supplementary_Table_S5-Unnamed_9; Table1.xlsx-Supplementary_Table_S6-Supplementary_Table_S6_MAGMA_combined_with_POPS_screening
Genes (22): ADARB1 APOBR ATP2A1 ATXN2L CLN3 DCC DMXL2 FTO GLP1R GRM5 MLLT10 MST1R NABP2 PSMB7 RABEP2 RBM5 RBM6 SELENOH SH2B1 SKIDA1 STK33 TUFM

Column: Table1.xlsx-Supplementary_Table_S9-Unnamed_3
Genes (89): ACAN ADM AGO3 ALDOA ANAPC7 ANGPTL2 BET1L BLK BOLA2 CADM3 CALN1 CCS CILP2 CMPK1 COMMD1 CORO1A CRISP2 CTHRC1 DARS1 DCTPP1 DERL1 DHX38 DPT EPHB4 FBLN5 FGF23 FHIT FLRT2 GAP43 GCSH GLTP GPA33 GPX1 GSTO1 GSTP1 HABP4 HINT1 HMBS IGFBP5 IGFLR1 IL1RAP IL34 INHBC ITGA6 KREMEN1 LCORL LCT LINGO1 LYPD3 MANSC4 MST1 NCMAP NEGR1 NUDT3 OLFM4 PACSIN1 PFDN5 PLG POLE2 PPIC PRG3 PTK7 RAB27B RIC3 RPP30 RPS10 RRM2B SCG3 SCGB3A1 SCIMP SEMA3F SEMA4B SERPING1 SFTA2 SFTPD SHANK1 SLIT2 SPON2 SQSTM1 STMN2 SULT1A1 TMEM106B TNFSF12 TNKS TXNL4B UBE2F VTA1 WFIKKN1 ZG16
